Paper: PMC4417171
Source: Rummagene, which extracts columns of genes from supplementary tables. Genes are given as human symbols even where the study used another organism, and not in the table's order.

Column: supp_gkv261_nar-03133-m-2014-File014.xlsx-Sheet2-Nearest_Gene
Caption: SUPPLEMENTARY DATA
Genes (12): NR1H2, AIFM2, ZFP64, ZNF248, CEBPB, FOXJ3, ARNT2, FRZB, MACROH2A2, UBR3, GRK5, CRP
